Paper: PMC11515141
Gene lists read by software from the paper's tables and supplementary files (Rummagene). Names were converted to human gene symbols, whatever the organism studied; row order is not kept.

Column: 12951_2024_Article_2900.nxml-Table_4-Target
Genes (11): CXCR4 GPC3 CD7 TNFRSF10B CD19 CD274 MSLN FOLH1 CTLA4 ERBB2 TNFRSF17
